Paper: PMC11092235
Gene lists read by software from the paper's tables and supplementary files (Rummagene). Names were converted to human gene symbols, whatever the organism studied; row order is not kept.

Column: 13018_2024_Article_4775.nxml-Table_1-Genes
Genes (5): CYBB, GAPDH, NOX1, NOX4, VEGFA
